Paper: PMC5428782
Gene lists read by software from the paper's tables and supplementary files (Rummagene). Names were converted to human gene symbols, whatever the organism studied; row order is not kept.

Column: 41598_2017_606_MOESM2_ESM.xls-Table_S1-Unnamed_2
Caption: total of 135 different pathogenic variants were finally reported in all the samples (Table **S1**)  Supplementary information I
Genes (25): NRAS, GRIN2A, PREX2, BAP1, ERBB4, STK31, GRM3, PTEN, KRAS, MET, BRAF, KIT, MAP2K1, MITF, WHR1, NF1, EPHA7, CDK4, MAP2K2, RAC1, MC1R, STK11, PPP6C, GNA11, ADAMTS18

Column: 41598_2017_606_MOESM2_ESM.xls-Table_S2-Unnamed_2
Caption: total of 135 different pathogenic variants were finally reported in all the samples (Table **S1**)  Supplementary information I
Genes (34): PTEN, NF1, CDK4, TAF1L, ERBB4, GRM3, NRAS, PIK3CA, HRAS, MC1R, KRAS, STK11, IRS4, ADAMTS18, MITF, HOXD8, GNA11, BRAF, KIT, TERT, BAP1, ALK, CDKN2A, RAC1, MET, WHR1, STK31, GNAQ, MAP2K1, PREX2, PPP6C, GRIN2A, EPHA7, MAP2K2
